Paper: PMC13592612
Gene lists read by software from the paper's tables and supplementary files (Rummagene). Names were converted to human gene symbols, whatever the organism studied; row order is not kept.

Column: pone.0358951.s004.csv--Group_ID
Genes (6): BAG6, C6orf47, CLIC1, GPANK1, MSH5, PRB3
